Gene lists read by software from the paper's tables and supplementary files (Rummagene). Names were converted to human gene symbols, whatever the organism studied; row order is not kept.

Genes (6): FBXW7, NOTCH2, NOTCH1, NOTCH4, NOTCH3, SPEN
Column: mmc8.docx-0-NOTCH
Caption: Supplemental Table S6

Genes (10): MPL, IL7R, CRLF2, SOCS1, JAK3, JAK2, STAT3, IGF1R, JAK1, STAT4
Column: mmc8.docx-0-JAK
Caption: Supplemental Table S6

Genes (30): CDKN1A, PPP2R1A, CCND1, ABRAXAS1, RB1, BRIP1, CHEK2, CCNE1, ATR, CDKN1B, CCND2, MDM4, MDM2, CDK4, ABL1, CDKN2C, CDK6, CREB5, CCND3, AURKB, AURKA, H3-3A, NPM1, STAG2, ATM, CDKN2A, CHEK1, TP53, BTG1, CDKN2B
Column: mmc8.docx-0-Cell_Cycle
Caption: Supplemental Table S6

Genes (6): PTCH1, SMO, GREM1, GLI1, SUFU, PTCH2
Column: mmc8.docx-0-Hh
Caption: Supplemental Table S6

Genes (13): PIK3R1, PIK3R2, MTOR, INPP4B, STK11, AKT2, PTEN, AKT1, PIK3CA, TSC2, TSC1, AKT3, PIK3CB
Column: mmc8.docx-0-PI3K
Caption: Supplemental Table S6

Genes (24): AXIN1, RNF43, CCN6, SLIT2, AMER1, TNKS2, KMT2D, GSK3B, CDC73, ZNRF3, LRP1B, FOXP1, TNKS, CTNNB1, APC, SOX9, RSPO2, GREM1, SOX2, CDH20, LRP6, APCDD1, PAX5, TERT
Column: mmc8.docx-0-WNT
Caption: Supplemental Table S6

Genes (340): PIK3R1, CDKN1B, DIS3, STAT4, CD274, ZNRF3, CREBBP, PPP2R1A, TET2, SETD2, ABL1, KDM5C, CDK8, FGF12, NPM1, SMARCA4, FGF10, DAXX, SPOP, IRF2, GATA6, HLA-A, CSF1R, TRRAP, CTNNA1, RUNX1, ACVR1B, FBXW7, PDCD1LG2, STAG2, H3-3A, DNMT3A, SNCAIP, FOXL2, ARID2, HGF, AKT1, BRAF, BCOR, MCL1, CDKN2A, EPHA3, RAD51, BRD4, PRKCI, GATA2, TGFBR2, IGF1, FGF3, MAP3K13, MEN1, FLT4, NTRK1, MDM2, PIK3CA, MDM4, SDHD, IKZF1, KDM5A, KRAS, U2AF1, DDR2, KDM6A, IL7R, SMAD2, FANCM, BCL6, MYCL, GATA3, CHD4, BTK, NSD1, TSC1, KMT2A, RAD51C, RANBP2, INSR, QKI, KEL, PRKAR1A, RB1, FANCL, FANCC, KAT6A, NRAS, RBM10, IDH1, PIK3C2G, ROS1, PRSS8, FGF7, NUP93, PTPRD, IGF2R, FAT1, CCND2, TOP2A, GNA13, EPHB1, MYD88, TP53, MAP2K2, BCL2L1, EPHA7, MLH1, KIT, FANCD2, LZTR1, MTOR, RAC1, ASXL1, ARID1A, ETV6, SF3B1, TNKS2, IRS2, PIK3CB, ERRFI1, BCL2L2, CDC73, TMPRSS2, TEK, PBRM1, MITF, EP300, AXIN1, FLCN, TNFRSF14, WT1, SMARCD1, SMAD3, PIK3R2, BRCA2, NOTCH2, ATM, AKT2, KDR, KMT2D, FGF23, CRKL, LYN, FH, EWSR1, HSD3B1, POLE, BACH1, ESR1, DICER1, LRP6, TBX3, KEAP1, NFE2L2, FGF6, ETV1, CTCF, EPHA6, SH2B3, MSH6, EMSY, CCNE1, NF2, AKT3, STAT3, PRKN, IGF1R, BRIP1, MST1R, LRP1B, CBL, JAK3, CDKN2C, SMARCB1, CCND3, NOTCH4, SMAD4, FGFR1, FAS, STK11, FANCG, CDH2, ERBB3, TSHR, ARID1B, EZH2, NTRK3, MED12, GRM3, ERBB4, BRCA1, CDKN1A, IDH2, CASP8, MAP2K4, TSC2, SUFU, MYC, POLD1, FANCA, PDGFRB, CTNNB1, PALB2, SMO, GID4, SDHA, GNAQ, XRCC3, AMER1, CIC, CDK12, FRS2, CYLD, RICTOR, CDK6, RNF43, GNA11, TERT, CUL3, RPTOR, AR, FGF4, MAGI2, ALK, GATA1, FAT3, INPP4B, RAF1, PTCH1, VEGFA, DDR1, TNFAIP3, PAX5, GABRA6, AURKB, MAP3K1, JAK1, MUTYH, EPHB4, CDH5, ZNF703, SYK, INHBA, FOXP1, PLCG2, NCOR1, CCND1, CHUK, GRIN2A, CARD11, KMT2C, ATR, ZNF217, GNAS, SOX9, GATA4, APCDD1, TOP1, FGFR3, PARP4, SPEN, APC, SDHB, PTEN, HRAS, PIK3C2B, SOX2, TIPARP, PIK3C3, PTPN11, DOT1L, REL, TAF1, CHD2, BCL2, XPO1, ATRX, NOTCH1, PIK3CG, FLT3, FGF14, BCL2A1, BARD1, SPTA1, FANCI, CDH20, MAP2K1, PTCH2, RAD50, SRC, CDKN2B, CEBPA, PRKDC, ARFRP1, PRSS1, FUBP1, PDGFRA, PMS2, EPHA5, BCORL1, NUDT1, ERCC4, PREX2, PRDM1, NF1, MYCN, EGFR, HNF1A, NKX2-1, IKBKE, RET, EPHB6, ERBB2, IGF2, NFKBIA, TP53BP1, SLIT2, FLT1, FGF19, PAK5, MET, JUN, SDHC, JAK2, TNKS, VHL, ARAF, RUNX1T1, FGFR4, CDH1, AURKA, NOTCH3, AXL, FGFR2, BAP1, MYB, MSH2, KLHL6, MERTK, CDK4, CHEK2, GLI1
Column: mmc6.xlsx-Table_S4_data_for_Figure6-Supplemental_Table_S4_Odds_ratios_and_corrected_p-values_from_fisher_s_test_analysis_displayed_in_Figure_5
Caption: Supplemental Table S4

Genes (267): PPP2R1A, BCL2L1, NFKBIA, EMSY, CDC73, SF3B1, GATA3, CHUK, AR, AKT1, ASXL1, HGF, KAT6A, PIK3R1, PTCH2, SDHA, TNFAIP3, BRCA1, ACVR1B, CDK8, FGFR2, HRAS, FGFR4, NOTCH3, KMT2D, FAT3, VHL, MAP3K1, PTPN11, LZTR1, DNMT3A, CTCF, MLH1, RUNX1, ATRX, RNF43, MCL1, EPHB1, CREBBP, CTNNB1, PDGFRA, KEAP1, CDK4, CUL3, TAF1, CEBPA, FLT1, NTRK3, PIK3CG, AXL, FBXW7, FLCN, FGF12, KDM5C, KRAS, BRCA2, TBX3, TOP2A, LYN, TSC1, STAG2, LRP1B, IKZF1, MTOR, GNAS, SMARCB1, CD274, SPOP, MED12, MAP2K1, DAXX, GATA6, TMPRSS2, CBL, ETV6, PTPRD, BCORL1, IGF2, JAK2, CDKN1B, TNKS, FAS, KDR, MDM2, MDM4, FGFR1, PRSS8, MYCL, BAP1, SH2B3, ERRFI1, PDCD1LG2, CRKL, REL, FOXL2, SMARCA4, BCL2A1, PDGFRB, NTRK1, IDH1, SRC, PRKN, JUN, NOTCH4, GRIN2A, FAT1, TSC2, CCNE1, MAP3K13, MAGI2, ARID1A, BCOR, NOTCH2, GLI1, CIC, NUP93, IRS2, AXIN1, FGF10, PIK3C2G, BCL2L2, NFE2L2, BACH1, PIK3CA, GRM3, AKT3, RAD50, CHD2, POLE, KDM5A, RAD51C, CDK6, QKI, IGF2R, PIK3R2, RICTOR, NCOR1, CDH2, PTCH1, IGF1R, EP300, MSH2, ROS1, KMT2C, AMER1, MITF, VEGFA, WT1, FH, CASP8, CCND1, TRRAP, ERBB4, PMS2, STAT4, CHD4, SMAD3, ERBB3, EPHA3, CDH1, FGF19, SUFU, TOP1, SMAD4, FUBP1, TERT, MYCN, KIT, ARFRP1, RET, BRAF, EPHA5, STK11, ALK, FGF6, EPHA7, CHEK2, NKX2-1, MEN1, GID4, CYLD, IDH2, BRIP1, EPHA6, IKBKE, RPTOR, CSF1R, KEL, GATA4, SMARCD1, SOX9, INPP4B, APC, ARID2, CTNNA1, FOXP1, PIK3C2B, SLIT2, MUTYH, ESR1, PRKCI, TGFBR2, PRKDC, CCND3, ZNF703, ZNF217, BRD4, AURKA, EPHB6, FRS2, RUNX1T1, TET2, FGFR3, RANBP2, EZH2, NF1, FGF14, ERCC4, SMAD2, CCND2, PREX2, RB1, BARD1, GABRA6, RAF1, FGF3, PBRM1, PALB2, FANCA, MSH6, PAX5, ATM, U2AF1, MET, PTEN, SPTA1, PIK3CB, NF2, PRDM1, MYD88, FGF4, AKT2, FLT3, FANCC, KDM6A, PAK5, RBM10, DICER1, NRAS, TP53, FGF23, SETD2, IRF2, SPEN, MAP2K4, ARAF, MYC, SOX2, FANCD2, CDK12, NOTCH1, CDKN2B, FLT4, CDKN2A, ATR, ERBB2, EGFR
Column: mmc7.xlsx-Tables_S5_data_for_Figure_S1-Supplemental_Table_S5_Odds_ratios_and_multiple_hypothesis_corrected_p-values_from_fisher_s_test_analysis_displayed_in_Figure_S1-4
Caption: Supplemental Table S5

Paper: PMC7807551
